Paper: PMC11466981
Source: Rummagene, which extracts columns of genes from supplementary tables. Genes are given as human symbols even where the study used another organism, and not in the table's order.

Column: 10434_2024_16004_MOESM1_ESM.docx-2-Alteration
Genes (8): BAP1, CREBBP, LATS2, NF2, SETD2, TERT, TP53, TRAF7
